Gene lists read by software from the paper's tables and supplementary files (Rummagene). Names were converted to human gene symbols, whatever the organism studied; row order is not kept.

Genes (30): ADGRB2, AFTPH, ANKRD13C, ANXA3, CCT6A, DEFB116, EDC4, EFCAB13, FASN, GTPBP3, GTSF1, KANK4, KARS1, KCNA3, KHDC3L, MADD, MICAL2, OCEL1, OR5H2, PARD3, PASK, RAET1L, RNF175, SIL1, SMAD1, SPACA9, SPAST, TFPI2, TRIP10, ZNF691
Column: v1.xml-Table_1-Gene

Genes (31): ACOT13, ANXA3, ATF7IP2, BIN3, CALCOCO2, CCT6A, CD5L, DEFB116, FAM180A, GALM, GRID2IP, HSPB3, KARS1, KCNA3, KHDC3L, KRIT1, LTAP1, MEPE, NPAP1, OCEL1, OR5H2, PAPSS1, PHF1, PNPLA7, RNF126, SMAD1, SPACA9, SPINT1, TRIP10, ZNF560, ZNF691
Column: v1.xml-Table_2-Gene

Paper: PMC4231532
